Gene lists read by software from the paper's tables and supplementary files (Rummagene). Names were converted to human gene symbols, whatever the organism studied; row order is not kept.

Genes (9): ATG14, CXCL8, GAPDH, HSPA1B, JAK2, LRP1, MAP2K6, MAP3K14, PTGS2
Column: fmicb-16-1534907.nxml-Table_1-Genes

Genes (28): ACTBL2, ANKRD1, ASCL1, BHLHE41, BNIP5, C9, DHRS9, FAM167A, FCGR1A, KBTBD13, KRT12, LDLRAD1, MYPN, NPFFR2, PLCXD3, PTGS2, RASD1, SAMD9L, SLC6A1, SMIM11, SMIM32, SOST, STMN4, SYNC, THSD4, TNFRSF9, VSIG1, ZIC2
Column: Table_1.DOCX-6-Gene_id; Table_1.DOCX-6-Gene_name

Paper: PMC11979167
